Gene lists read by software from the paper's tables and supplementary files (Rummagene). Names were converted to human gene symbols, whatever the organism studied; row order is not kept.

Genes (35): AGGF1, ARHGAP23, ARMH3, BNC1, C3orf18, CAPN7, CCDC30, CCDC88B, CDYL2, EEA1, EPHB4, GIMD1, GPD2, HIPK1, IFFO2, INTS12, KIF27, LMAN1, MCM3AP, MINK1, MLPH, MPHOSPH9, NEFM, PPID, RBM27, RPS6KB2, SEMA3E, TAF7L, TFCP2, TFDP2, TXNDC2, UBA6, XPO5, ZEB2, ZGRF1
Column: mmc3.xlsx-Annotation_Combine-Unnamed_4

Genes (6): CCN2, IL22, SMAD3, SMAD7, SNAI2, ZEB1
Column: mmc4.xlsx-Sheet1-Table_S3_The_primers_used_in_quantitative_Real-time_PCR_related_to_Figure_7A_7D_S5B_S5D

Paper: PMC11403401
